Paper: PMC11561225
Gene lists read by software from the paper's tables and supplementary files (Rummagene). Names were converted to human gene symbols, whatever the organism studied; row order is not kept.

Column: 12672_2024_1543_MOESM2_ESM.xls-284_lactate-related_genes-284_lactate_metabolism-related_genes
Genes (267): WARS2, GFM2, PNKD, HSD17B10, MRPL12, CLPB, COX8A, ALDOB, TUFM, RNASEH1, RMND1, NDUFB8, NDUFA11, MICOS13, SUCLG1, MRPS14, YARS1, TIMM50, PPM1B, SLC25A26, NDUFAF6, LDHA, FBXL4, PDHA1, CYC1, ALDH7A1, HAGH, EARS2, KARS1, SLC25A12, MRPL44, NDUFAF4, PFKFB2, ETHE1, TMEM70, UQCRFS1, TXN2, TP53, MPC1, MPV17, TYMP, GATB, MRPS34, PYGL, TKFC, TIMMDC1, UQCC3, NFS1, COX15, COX6A2, LIPT1, NDUFV1, OCRL, OGDH, LARS1, CA5A, PCK1, TRMT10C, CARS2, ELAC2, MRPS28, MT-CYB, FDX2, PET100, SLC7A7, ATAD3A, PER2, CYP27A1, PHKA2, NDUFAF5, AGK, GOT2, COX4I1, PDP1, HTRA2, SLC25A19, SLC25A42, HMGCL, TIMM22, HS6ST2, NDUFS7, PMPCA, PLPBP, NDUFA12, MTRFR, MRPS22, BCKDHA, TIGAR, MLYCD, PUS1, TSFM, COX20, NDUFS3, MIPEP, TK2, SLC25A21, CAMKMT, RARS2, MT-CO1, LIAS, PREPL, MT-ND1, TWNK, LIPT2, MT-ND2, PDHX, SLC25A3, ACAT2, TARS2, PC, MT-ATP6, COX10, SDHA, ISCU, HADHA, SFXN4, SLC25A4, PNPLA8, TMEM126B, COQ8A, NFU1, BCS1L, SERAC1, SYNJ1, ATP5F1D, NDUFS8, SLC37A4, DNAJC19, FARS2, NDUFAF1, NUBPL, NDUFB11, NDUFV2, COX16, PDHB, GFM1, SCO1, RARS1, HADHB, COX14, RRM2B, SURF1, SLC25A10, MRPS16, NADK2, LDHD, LRPPRC, ECHS1, MRPS7, LONP1, TRMU, MT-CO2, FH, DGUOK, POLG, NDUFS4, DLD, NDUFAF2, SLC19A3, PMPCB, MTFMT, GTPBP3, HADH, GATM, FBP1, YARS2, ACAT1, PDSS2, TRNT1, SDHD, IBA57, PET117, FOXRED1, ADAMTS13, ACAD9, HPDL, UQCRQ, SCO2, NDUFA1, HIBCH, SLC3A1, C1QBP, LARS2, NDUFB3, MECP2, NDUFA8, ATPAF2, HIF1A, SLC13A5, UQCRB, COA6, NDUFA13, MT-ND6, PITRM1, DBT, LDHB, SOD1, MT-CO3, LDHC, AIFM1, TAFAZZIN, NDUFS6, DNM1L, COQ9, TACO1, ACTN3, COA8, SUCLA2, BCKDHB, MDH2, NDUFC2, LYRM4, NDUFA9, NDUFS2, COX6B1, NAXE, UQCRC2, PDSS1, NDUFA6, USP18, RYR1, COX5A, NDUFAF3, COQ2, ATP5F1E, LDHAL6B, BOLA3, MT-ND5, SQOR, SLC25A13, LYRM7, NDUFA10, NDUFB9, CHCHD10, PCCA, TANGO2, PCCB, PNPT1, SDHB, NARS2, NDUFS1, NDUFA2, TRMT5, DARS2, PNPO, GFER, PARK7, DLAT, COXFA4, POLG2, FASTKD2, PHKG2, COQ4, TPK1, NDUFB10, MT-ND4, ISCA1, NGLY1, QRSL1, MT-ND3, G6PC1, MRPL3, GATC, MTO1, GYS2, AARS2, NDUFAF8

Column: 12672_2024_1543_MOESM2_ESM.xls-493_hypoxia-related_genes-493_hypoxia-related_genes
Genes (471): DCN, CASP6, NOS1, IRF6, PKP1, BPI, HIF3A, B4GALNT2, SLC20A1, BCAN, VEGFB, PKLR, PSMA1, ACAT1, ART1, NDRG1, TGFBI, NDST1, CDKN3, ADORA2B, PIM2, PNP, STC1, NSG1, PSME3, PGF, IDS, HEXA, EGR1, TAGLN, THBS1, ARSL, ARHGAP5, SLC6A6, PSMD12, PRDX5, BNIP3, PSMB4, SAT1, LDHC, INSIG1, RRP9, CP, KDM3A, KRT19, ERO1A, RP1, PSMC6, LONP1, RNASEL, CNOT7, SLC37A4, NOS3, HAS1, BIRC2, CXCR2, PSMA4, SAP30, PDK3, L1CAM, ZNF292, PDGFB, PDGFA, WTIP, CXCL8, HERC3, SORL1, IFI27, VLDLR, UGP2, CDKN1C, PSMA6, NOCT, TUBA1C, PKM, AK4, PSMA5, STC2, IGFBP1, GPRC5A, LXN, ANGPT1, CTSD, DUSP1, FOXO3, MRGBP, MT2A, TXN, PGK1, BGN, FGF2, HMOX2, ESRP1, LOX, PSMA8, CAVIN1, BCL2L1, CDKN1A, STBD1, KLF6, EGF, IER3, CHCHD2, WSB1, SDC4, EFNA3, LALBA, PRPS1, ALDH1A1, MAD2L2, EDN2, HLA-DQB1, MRPS17, FOS, LRP8, PAM, INHA, VEGFC, TGFB1, SYT7, SRPX, HDLBP, PGK2, GCK, GAPDHS, PSMB6, EDN1, PSMD7, SGSM2, BATF3, SIN3A, PSME4, PSMD9, EPO, MAFF, PSMA2, EXT1, MT-CO2, SDC2, THBS2, PCK1, ANGPTL4, AK2, CCL2, PPARGC1A, EP300, PYGM, EIF4A3, EGLN3, PPAT, MAP3K1, ALDH1A3, CA9, ANXA5, TFF3, KIF20A, ENPEP, EGLN2, F3, SERPINB2, LRRC42, PSMD4, HIF1AN, UMPS, ALDOA, HGF, BTG1, PPP1R15A, MMP2, CCN5, ID2, CCN1, NFKB2, PPARA, HK1, MPI, PSMD6, YKT6, PTGS2, COL5A1, PSRC1, PAICS, PSMD14, PROK1, XRCC5, AKAP12, NAGK, TF, ANKZF1, ENO3, DR1, PSMB3, FAM162A, B3GALT6, PSMD3, HBP1, VHL, ERRFI1, JMJD6, UBB, FN1, TIMM17A, EPAS1, LIMD1, ARNT, KIF4A, GAA, NR4A1, MMP7, PSMC4, SLC25A32, TCEAL1, GPC3, QSOX1, ETS1, AMPD3, CREBBP, IGFBP2, TEK, TP53, ENG, TGM2, ENO1, SRSF6, HIF1A, JUN, ANXA2, ANG, NT5E, CITED2, PSMB1, TUBA1A, MCTS1, FOSL2, SLC25A1, TPI1, SLC2A3, COL5A3, IGFBP3, ICAM1, CXCR4, PSMB5, PFKFB4, KRT14, ZNRD2, MAP4, ELOC, XPNPEP1, ANXA1, EGLN1, KLHL24, IRS2, TES, MET, MYH9, PSMB7, CXCR1, HOXB9, UBC, TKTL1, NFIL3, RBPJ, GPI, AJUBA, PSMA7, SERPINE1, CORO1C, UBA52, HAP1, CD99, PGM1, HDAC1, HERPUD1, UTP11, NOS2, SLC16A2, CAV1, SLC2A5, LDHB, RPL36A, PSME1, SIAH2, GAPDH, BNIP3L, UBE2D3, VEGFA, RPS27A, DKC1, HSPA5, RBX1, VIM, TFRC, PSMD1, TNFAIP3, BHLHE41, CUL2, NCAN, PGM2, CSRP2, GLRX, HILPDA, PTGS1, BHLHE40, PFKFB1, ABCB1, MMP13, RORA, PLAUR, PFKL, S100A4, HS3ST1, APEX1, MT-CO1, UBE2D1, PSMD13, NR3C1, ACOT7, EFNA1, TPBG, PPP1R3C, BCL2L2, CAVIN3, SPP1, HMOX1, PSMC5, COL5A2, KIF5A, TGFA, NEDD4L, HACL2, UBE2D2, DTNA, MXI1, FGF3, BCL2, MT1E, IGFBP5, P4HA1, PFKP, ANGPT2, KDR, PSMB10, GYS1, ELF3, ANLN, HYOU1, TXNIP, CA12, TIPARP, PSMC1, ADM, LGALS1, GPC4, FTL, CLK1, ANKRD37, XRCC6, COL4A5, SHCBP1, BIK, SCARB1, HK2, VPS11, HSPD1, CHST3, ACKR3, PSMB8, ZFP36, SEC61G, TUBB6, LARGE1, HIGD1A, TBPL1, HSPH1, TGFB3, POLM, ENO2, PLIN2, CTSV, PGAM1, PSMD8, PSMC3, PNRC1, SIRPA, P4HA2, LRP1, PHKG1, TH, PPFIA4, MRPL13, BRS3, PSMB2, SLC6A8, SULT2B1, SLC6A16, FKBP4, PLAC8, PNN, PSMB9, PDK1, PSMD2, RELA, SLC3A2, BACE2, CCNG2, TPD52, MRPL15, ISG20, SLC2A1, PRKCA, LDHA, KLF7, GPC1, PSME2, DDIT4, NDST2, PLOD2, RRAGD, NFKB1, ALDOB, EGFR, GBE1, FLT1, IGF2, DDIT3, ALDOC, PSMC2, PSMF1, FABP5, PFKFB3, RIOK3, DPYSL4, PIM1, ODC1, ELL2, KRT18, SLC16A1, SDC3, ATP7A, GCNT2, PGAM2, CDKN1B, PSMD10, LEP, CALD1, ELOB, MAP7D1, PSMB11, KDELR3, PSMD11, GALK1, HDAC9, TPST2, PSMD5, SELENBP1, FBP1, PSMA3, ATF3, CHST2, CCT6A, IL6, AK3, MUC1, MIF, TMEM45A, GRHPR, PLAU, CCN2, CXCL12, ITGA5, SEM1
